Paper: PMC10787117
Source: Rummagene, which extracts columns of genes from supplementary tables. Genes are given as human symbols even where the study used another organism, and not in the table's order.

Column: mmc1.pdf-3-Marker; mmc2.pdf-15-Marker
Genes (6): CD33 CD38 CD34 THY1 ITGA6 PTPRC
